Paper: PMC9473489 (part 1 of 3)
Source: Rummagene, which extracts columns of genes from supplementary tables. Genes are given as human symbols even where the study used another organism, and not in the table's order.

Column: CTM2-12-e990-s010.xlsx-five_down_DEGs_list-Table_S9_The_lists_of_different_classes_of_overlapped_AMA-related_downregulated-DEGs_mentioned_in_figure_5A
Caption: oocyte‐DEG list, 47 and revealed a series of overlapping DEGs (Figure 5A, see Table **S9**)  Supporting Information  Click here for additional data file
Genes (1452): NUDT4, E2F6, SERPINB6, GATA4, TRMT44, GEMIN6, TLCD3B, DBH, TGFBI, FAM149B1, PAOX, MASP1, NUP54, FAM117A, BICRAL, AGBL3, LITAF, TNC, ADAMTS8, PDE1B, MFGE8, PPARGC1B, ANKRD60, CPNE1, MOV10L1, MT-ATP8, PCDHGB1, IL32, PTPRT, SORT1, PKNOX1, CHFR, MYO15A, SHFL, C1QTNF12, GPHA2, SLC35D4, PEX5, AKR1C1, ATP10D, NR4A2, ABCD1, CEACAM20, PDIA2, GLP1R, RAB9B, RGS9BP, OSBPL3, KCNJ14, NCOA4, ZAP70, MRGPRE, HOXB9, HYAL4, RPUSD2, BHMT2, NXPH3, CD38, KRT3, AHRR, FCAMR, TXNL4A, FOSL1, ANO7, IL13, CEP89, PPARG, SGCE, RSPH3, APLNR, OR52M1, XKR4, ITFG1, CEP85, BAZ2B, GUCY1A2, NANOS2, CAMK2B, ST3GAL4, LGR6, TTC22, ANO10, FBXL7, MRPL15, RAPGEF4, PLD2, PIGP, PLA2G4B, ATPAF2, SYPL1, SPON2, ACP7, KRT6A, TRA2A, TAFA5, SHANK2, IRS2, MYOM2, LINGO1, NRG1, HS3ST6, ARSI, SLC15A3, PTGS1, COBLL1, THRB, HTR1B, CDH19, IGDCC4, MATN3, IRX3, KLC3, FEZ2, CDH13, PRXL2B, ITPRIPL1, SFTPA1, PRSS16, IFNA1, TTYH2, PCDHA4, SMR3A, ASTN1, CHST4, HDAC6, GUCY1A1, TRIM52, OR10K2, KIRREL2, ADCYAP1R1, SLFN5, UTS2R, ZDHHC11, YIPF5, GIMAP1-GIMAP5, FREM3, DMWD, TLE5, BRSK2, ASH2L, PAPPA2, NR2F1, TCERG1L, CD320, CYP2A7, OPRK1, ZNF556, ADCY6, TGM2, GCKR, MUSTN1, SIRT7, HRCT1, OR4A5, TUBB3, CACNA1S, AMY2B, TUBA3E, HRC, DLG2, TTPAL, PRR5, RTL8B, SH3RF3, B4GALNT1, SLC4A7, PCOLCE2, GAB4, TSPAN33, CILK1, LCE1C, FLT3LG, UTP20, TSSK6, GCC2, PCNX4, ISX, PDE3B, RALYL, CCL5, TLR3, APOB, HIF1AN, SPAG7, DNAL4, TFR2, SLC2A14, SLC30A10, SHD, BMP1, NDUFC1, COL6A3, RNF130, ACRBP, STX1A, POLDIP2, JPH2, SERPINA5, CYP4F12, LPCAT2, OPRD1, NCKAP1L, HLA-DQB1, TSPAN16, OR1B1, CLN3, LHX6, QTRT1, TTC28, VIRMA, BDKRB2, EFNA2, POR, POLR3E, TBX19, CD8A, IDE, BAIAP2L1, EPHA5, STON1-GTF2A1L, MYO1D, ABHD17B, SSC4D, SLC6A20, SLC6A12, RAB13, HNF4G, SEC14L3, TAPT1, EEF1A1, LILRB1, THAP5, RBKS, PCBP3, CATSPERT, CAPNS1, FABP1, MOGAT3, PAPOLA, IL4I1, DRC4, AGT, AMIGO2, STARD8, PFDN6, ASMTL, SLC44A4, GPD1, HTR1E, RELT, B3GNT6, HOXA10, MAPK8IP1, STARD3, CTSC, GPER1, NME6, AIF1, TYW1B, STMN3, RMP64, ZG16B, LHX5, LRRC49, FAM20C, MRPL39, ZBTB48, EXOC3L2, HARS1, IGFN1, ESR1, GPR83, PHF13, GATD3, RIN1, OR2T10, PUS1, HP, NTN5, CHML, TXNDC12, SEC13, KCNG1, RPH3AL, PPP1R17, DNAJA3, PCDH18, ABCD4, SNCA, KLRD1, TSPAN9, NLGN2, CST4, BACE2, TPSD1, BMP7, ZNRF2, FIBCD1, HLA-A, H4C2, NOVA1, NMBR, RXFP3, NELFB, TNNI2, DISC1, PIAS2, CHP1, SLCO4C1, CYP1B1, AGBL4, AK3, MAGIX, INHBB, NR5A1, SLC35D1, GRM6, CCL3L3, DROSHA, BEST1, ANKRD27, IL27RA, SIVA1, ZNF181, WIPI2, CELA3B, C16orf95, INSL6, HFE, GLB1L2, SMU1, ZNF112, TMEM184A, GARNL3, STMP1, INSRR, PNPLA8, NFKBIE, TMEM121B, BRAT1, TSHZ1, LHX2, NSMCE2, EP400, SERGEF, PIGG, SSTR4, COL12A1, COMT, KDM1B, RNF38, CCN1, PITX1, PSMA2, GNAS, KRTAP4-3, ADH1A, FBXO32, FAM131C, KLF6, C2orf92, CERCAM, ATP13A5, COL20A1, MAGEC3, PGF, EFCAB6, ENTREP1, EPS8L2, THBD, VWA2, C6orf15, OR4C15, CAND2, CFAP61, PCDHGB5, NDUFS7, ANXA3, SLC43A1, CPNE5, CRYAB, C10orf53, KCNQ1, OSBPL8, ELMO2, CALB1, FCRL5, SLCO2B1, COL26A1, EGR4, TSNARE1, ADRA1B, BORCS8, PCDHGA5, FCGR3A, IZUMO1R, ZNF205, PFDN5, RDH8, ATP9B, ZFPL1, ZNF644, MAPK8IP2, ZNF280D, MPV17, LIMD2, LRRC27, DUSP2, RPL17, PLA2G2E, GDF6, AGK, ATF1, HR, MECR, MB, PDLIM2, TBX1, TRAF2, CFH, PCDHGA6, MAP2K2, CD6, MYADML2, BEAN1, ZDHHC14, TSPAN19, DENND2A, BASP1, MYORG, CACHD1, PODN, MIA2, SYCE1L, PCID2, CD7, KPNA4, TNFRSF19, HEATR1, DNAH9, KIF1A, ENTR1, TMEM61, CCKAR, PRF1, FAAH, OBSL1, EHBP1, C2CD4B, NEU4, ACSM2A, WDR46, ZWILCH, ACSS1, IQCJ-SCHIP1, MYOZ3, NAALADL2, FA2H, NKD1, PGS1, AHNAK2, TSEN34, ATP12A, RUFY4, PTPRN2, ERAP2, C5orf22, GAN, C2CD4A, GDF2, CCNI2, KLF12, LIMD1, LIN52, CCDC27, NOVA2, FOXI2, NOX4, SHLD1, EIF4EBP3, EHHADH, OR8U1, CELSR1, FUT6, ZNF45, TMTC1, NFATC4, SHISAL2B, C1QB, SLC6A15, B3GALT6, TNFRSF10A, SAMD14, HLA-DOB, SPRY4, KDR, BZW1, NCAN, AGRN, KIF17, APOBEC2, TSPAN12, C1QTNF6, MAP7D3, KNG1, NUDT16L1, KNTC1, TMEM41A, NLGN1, CRYM, POLR1F, MUC2, MYO5C, SRGAP3, NHERF2, NWD1, TCEA2, FBXL17, IRX1, ACADM, SBNO1, NTHL1, C16orf90, SHROOM4, NAALADL1, HPDL, MX1, MYLK, IL17B, DIPK2B, RGS3, AGXT2, GPR88, ABHD15, TEDC2, FOXA3, ART5, ZNF667, DPP7, AFF3, ESYT1, RAET1E, LCT, TSC22D1, ZEB2, ROR2, NRP2, ZNF503, MUC6, MAP3K6, FMN2, CPZ, SFRP2, TP53INP1, CACNA1A, PSAPL1, BPIFB2, C11orf96, ANKS3, SYAP1, NTRK3, FAM135B, CTSA, ZNF208, MPIG6B, DNAAF3, FANCG, AGAP3, FCRL4, ZNF207, AGPAT5, PGLYRP2, LHFPL1, STAC, FCAR, PNPLA3, RET, AMBP, SRL, DUSP22, ADCY2, GALNT9, SELENOH, NPC1L1, ADARB2, LARS2, GDPD2, NEUROG1, CEP120, ZAN, ADSL, ADGRB2, CLTB, PDE6A, FAM131B, OR56B4, LAIR1, GCA, HACE1, DUS2, GLIS1, RNF126, CD247, FBXW5, LTB, GABRA6, STON2, ATP2B3, RADIL, SYNM, MSC, MRGPRG, LTBP3, TGM3, PAX4, LENG9, ERN2, MYCT1, SLC35F3, HORMAD2, CCDC82, GPR62, TMEM38B, XPNPEP1, RETREG3, MICOS13, H3C6, ARHGAP32, CEP97, POLR1B, LGI4, NXT1, PDYN, ROBO4, GJB4, SPAG6, OR51F1, SYCE1, PWP2, TST, MPPED1, SPMIP4, PYDC1, FNDC1, DNAJC10, HHAT, PRKAG1, IRF9, OR7A10, HS3ST3B1, SORBS2, NUP155, SOX8, P2RX7, TAT, PCDHGA8, LAMB4, SUN1, NECTIN3, SLC1A7, ZNF469, CDK10, HTR4, ICE2, HPS4, MOK, HTR6, CHRD, COQ5, CPA3, MTHFSD, AANAT, C14orf119, GRM8, ARPC5L, ALK, TMCC2, MYO1G, KLHL17, EPSTI1, RCL1, USF2, APH1B, PCDHB5, KIAA0319, FRYL, TNNT2, KCNQ2, HAPLN3, MCAM, MSLN, ABHD16A, MAPK11, FOXO6, CDK5R1, NRXN3, RIT2, CYP2F1, HEPACAM, SLC7A9, SRRM3, ZBTB12, SUMO2, OR6V1, CDH7, GLE1, ERICH1, DBNDD2, CYP2A6, PLEKHG4B, MKRN3, FCHSD2, VWA8, MGAM, ABHD10, EGF, ZNF251, IGFL3, PTAFR, SV2C, FRAS1, COLGALT1, FOXJ1, UCK2, RPS6KA4, HES2, CHRNA1, CFAP100, SLC47A2, MAN1C1, KCNC1, ZNF575, LRRC28, MYL2, HSD11B1L, SSTR5, LCK, LRBA, BTN1A1, ANKS1B, DELE1, TMPRSS11D, FREM1, TMEM240, MYOM1, INPP5J, TYRO3, GPR26, KAZALD1, LAMB3, CRTAC1, ANK2, IFRD2, IGLL5, OR2T6, OR5D16, PROB1, MRGPRX2, TEX35, TRMT1, NT5DC2, ITGB1BP1, ZDHHC22, OR2B11, GPR63, APBA3, LYPLA1, ADAMTS1, IRX6, TLE2, POU6F1, CIAPIN1, TGFBR3L, WWOX, DRC1, KLF4, CXCL5, UCKL1, INPP5A, ENTREP2, CPT1C, MRPS17, WSB2, ITGB4, SCNN1B, FAM3D, CHST11, ETV3L, CDKN2A, ADAMTS14, TRIM68, NPEPL1, NALCN, CAPN8, SIRT6, PCNP, OR56A1, FADS1, NR2F2, INSC, ALDH1L1, MROH2B, TYROBP, MAMLD1, NANP, COL11A1, TTC29, MEX3D, EPB41L1, ARRDC2, TIGIT, NOP53, RASIP1, GSTZ1, SAMTOR, PTPRU, TXN2, SGK2, MBTPS2, APOM, TBL3, NSMF, SLIT2, TNNI3, CHMP1A, HCFC2, TNFRSF14, PLK3, PCDH8, NME1-NME2, ATP6V1B2, TCF12, ITSN1, CCNL2, ZNF792, ATG9B, PROM2, ZNRF4, ULK3, DLL1, FRMD6, THEM6, ZBTB24, TBXA2R, NECAB3, PCDHB11, SLC47A1, CTNND2, MRPS15, TNIP3, SLC22A2, NDUFV3, RFNG, PET117, COMTD1, BSN, RHOD, NUDT11, LRRC15, NOS1, CHRM4, OGFR, B4GALNT2, ZFP90, ODR4, PSD3, SCLY, BCKDHA, DCHS2, GOLGA6B, APOE, ACSM5, DCBLD2, GRM2, APPBP2, CAPN11, C12orf43, DRC7, FRRS1, ASCL4, UPK3B, GCNT2, ATG4B, SPACA7, ABCA10, RYR1, SOST, CD1E, ABCB6, NFIB, PLAC8, SCML1, RGS6, NUDT1, TOGARAM2, LNPEP, SVOP, ADAMTSL1, OR1N1, MIOX, NELFCD, PCDHA1, ACOX2, RGL3, GRM7, CNIH2, GSTM5, UNC119, GLI2, MUC22, JPH4, PATE4, GP1BB, COL2A1, SIGLEC1, ASAH1, CCDC33, WDR64, ATRIP, GPR135, UBE2Q2, GREB1, IGF2, FRY, RASSF8, GBP4, MCHR1, XPO5, UBAP1L, PRKCE, MECP2, ABHD14A, KCNK2, RGS9, OARD1, SLC16A11, TMEM44, FEZ1, ZNF808, CRACR2A, CLYBL, CHRAC1, POU2AF3, TMC8, SHPRH, GRIA1, MYO18A, CIITA, ZNF548, PLK5, MTRR, LCE1D, HEPHL1, SNTG2, TRIM49, LMF1, GPC1, SLC7A3, PIGQ, DLX3, TET3, TINCR, SYF2, CATSPERG, SHC2, KNDC1, PLSCR4, ECHDC3, CDH11, KEL, KRTAP10-8, OR52N5, HLA-G, MACROH2A2, FBXL8, COL24A1, GNRHR, TSPAN32, WASF3, APOBEC3H, FHIP2B, TIE1, KLHDC10, DDX54, COX19, CHST13, MAG, KCNA4, LIAT1, IFITM10, CBARP, THAP8, ISL1, IRX2, TBX6, LAMP2, LAMA4, IFT27, LGALS7B, MUC4, AHCTF1, PAFAH2, FOXL2NB, TUBA3C, TCAF1, ARHGEF10, UBE2E3, SLC27A5, PRR35, ZNF683, ERCC4, GAL, SEL1L2, PLXNB3, KRTAP10-12, GLDC, DCN, OR8I2, KLK6, DIS3L, PCIF1, INSM2, XRCC3, TSSC4, ALPI, CIMAP1C, P4HA2, OLFM1, STOML1, HECW2, SLC4A4, CD63, PANK4, CHRNA4, NOXO1, GRIN2D, SLC4A8, BCKDK, CYP4F11, KLHL42, OR4L1, PRKCB, PLD1, NUDT18, HEMK1, PKN2, POM121L12, RNF166, P4HTM, HDAC3, SMIM7, STARD13, GREP1, PCDHB7, LRRC56, TERT, IL1R1, TNRC6C, FRMPD2, NPHS1, PTX4, ZNF541, NES, FBLN1, LRFN5, AUH, RYBP, HTR7, UNC13A, CACNA1C, FAM170A, FRG1, SH3PXD2B, PLCE1, CYP27B1, LSP1, KRT33A, ANKMY1, SMTNL2, FGFR4, CRB1, NFYA, MICU1, FKBP5, PHYKPL, PNCK, NIPAL3, CCR5, MBNL2, VAX2, KDM2B, MRGPRF, TCAP, ADIPOR2, CCKBR, SCAMP1, ASGR1, AQP9, SNX11, POU4F2, MYOCD, B3GNT5, DNAJB2, MTDH, PREX2, CMTR2, UGT2A1, PLCL2, CCDC170, CHPF, DHRS11, OR1L8, PTPN5, WSCD2, PDE2A, SPNS3, MROH7, DIRAS1, OR52R1, HPGDS, HOXB7, GOLGA7B, RTN4R, GAD1, CACNA2D3, DLG3, FBXO2, SSR2, ELFN2, RBM12B, PNMA5, DAP, SSTR3, DCAF11, IL33R, C1QTNF9B, FAIM2, PRSS12, TATDN3, ANKRD40, RALGAPA1, TF, FSD1L, MRPL23, RPS5, MTHFD1L, SYK, RUNX1T1, SP110, GSX2, R3HDM4, ITGB6, KLHL11, AMOTL1, ARPP21, NTF3, TG, PDXP, ASS1, CCND1, EDNRA, RIDA, OPRM1, CHIA, FAM120A, ADRB1, TIGD5, GLI3, SLC7A4, PKD1L2, TPRX1, QSER1, NECTIN4, HLA-DPA1, OTC, FANCF, ITGAV, MGP, ALLC, SLC34A3, DMAC1, OR5I1, RPE65, PLA2G6, USF1, ZKSCAN8, ATP13A3, NTSR1, C1orf159, LMTK3, VPS37D, RORC, ZNF783, SLC16A12, METTL17, NDFIP1, BEND3, RBBP6, MUC19, UQCRB, TGDS, SLC45A1, IGSF8, NOTUM, CHD5, XIRP1, UBE2L3, SLC7A14, ACYP1, PGLS, ADAP2, ISOC2, AFG2A, CYBC1, ZNF165, BCAS3, OPRL1, CHID1, HOXB1, PRPF40B, KCNH4, TBXT, OR5B21, ABCA4, FLG2, PATL1, GXYLT2, MAPK4, SEMA3B, PCDHB3, CBY3, TSPYL2, WDFY2, SLC4A3, GPAA1, KRT5, AQP5, FRMPD3, SEMA3F, IDUA, ATAD3A, CNOT6L, BPIFB1, CNTNAP4, GLS, EMB, TNS2, ULBP3, RAD52, KLRB1, PODNL1, SS18L1, JKAMP, TJP1, THEM4, LOXL1, MAGEB5, GARRE1, GJB2, ZFYVE19, GSTM4, CYTH4, ROGDI, ZNF580, FLT1, NCAPH2, NUDT7, OAS2, SOBP, ILDR2, CAP2, C1orf87, ZNF70, SLC30A8, PRR7, CHRND, PATE3, CPA5, SAXO5, SLCO4A1, NBPF6, PCSK9, MTHFD1, TTC34, MTCH2, SEMA5A, ADAMTS12, PIK3C2B, GMPPA, KPTN, HMCN2, RNPEP, CLEC14A, POLR2G, MUC5AC, CLEC11A, SH3PXD2A, AHR, MAP3K2, SLC26A8, GNPTG, ZNF3, RTP5, DNAJB8, PSME2, PCDHA6, GJC1, TMPRSS4, TSC22D2, SHCBP1L, TULP1, PARD3B, ATG101, SH2D6, HS3ST3A1, SHISAL1, DOK1, NR4A3, ACO1, PRSS38, GALR3, NOS2, PDF, CCDC71L, HRH3, CFAP73, ZNF225, ADAM20, NID2, POTEA, SH2D4B, ITPRIPL2, FGR, EPHA8, ADAT2, ZNF346, CCDC120, SLC2A11, NDUFAF6, WHRN, TGM1, RANBP17, IL31RA, RAB27A, SPRY1, ELMO3, CDC26, PALM, ICOSLG, SLC4A1, PROK1, PTGER3, CCND3, NPDC1, HVCN1, EPHA10, CHIT1, MIIP, FIBP, IL17A, IRGC, IZUMO4, LRP8, ASL, DBNL, PCDHB10, NEUROD6, GIMAP5, POLI, ZNF584, STRC, TIAM1, ST8SIA5, GLIS3, LLGL2, NIPA1, COMP, ZNF77, CSMD1, ANKRD55, PPA2, KRTAP19-1, OR8H3, ARHGAP23, SUN3, SPIN2B, IFITM3, TTC16, ENPP7, QPRT, PIGN, MRPL52, FN3KRP, UQCRC2, UCK1, E2F7, HLCS, NPY1R, GNAQ, ACTRT2, AIPL1, UROS, CCDC9B, GPX7, LRRC38, TREML1, CDKN1C, PDLIM4, ARHGAP25, PCCA, ZIC4, PYGM, EGR3, ARK2C, SYNGR1, DRD3, POMK, ID3, KCNH2, CDC37, LHPP, NOC3L, KCNIP3, S1PR2, NAPB, XKR7, SELENOT, ZBTB20, PELI2, POLR2E, USH1C, LMX1A, TRIML1, KLHL36, GALNT17, PRSS50, FYTTD1, FAM111A, ZNF333, GRIN3A, PARP4, WDR37, MECOM, MR1, TTI2, IFI16, PPM1L, CXCL1, TBX3, CHRNA10, CDH3, FOXC1

Column: CTM2-12-e990-s010.xlsx-five_down_DEGs_list-Unnamed_1
Caption: oocyte‐DEG list, 47 and revealed a series of overlapping DEGs (Figure 5A, see Table **S9**)  Supporting Information  Click here for additional data file
Genes (184): USP53, MYEF2, RCAN3, ZNF550, TCN1, GPR157, ZNF470, RAVER2, SPDYE6, FBXL22, RASGRF2, CRISP3, CENPF, FAM184A, AFDN, PIWIL4, MAP2, NPIPA1, SLC4A10, CACNA1H, LRATD2, TIPIN, RIC3, LMO7, FNDC8, IRS1, EPS8, POLE2, TLCD4, HTR2B, TEC, GSTM2, CEP41, SYDE2, ASCL5, GPRC5B, NUP210L, ME3, ANKRD36, NBPF8, ZNF497, CYP2B6, CFAP44, CA2, CDK1, PROM1, ARL17A, DENND2C, DEFA3, TMEM220, CRTAM, MMP8, ZNF415, TBC1D4, CCDC152, IGFBP2, RPS6KL1, SKA1, LGSN, ZNF551, TPX2, CTSG, CDCA7L, TXLNB, TMEM52B, ATP1B1, MS4A3, PTX3, TRIP13, EML5, CHRNB2, LRP6, USP44, DZIP3, SLC35E2B, GP5, H2AC21, NOG, ARHGEF35, ANGPT1, ORC1, MYBPC2, GCNT4, FOSB, COL17A1, DEPDC1B, CORIN, SH3RF1, NUF2, NPAS2, PIMREG, ZNF431, PGAP1, TOP2A, ADAM23, RHOV, DAB2IP, NBEA, PRICKLE2, DNAJC6, ARL6, FERMT1, CD200R1, WWC1, HYAL3, ARFGEF3, CD28, SLC9A5, HPCAL4, IKZF2, SMC2, FGFR2, ZNF677, PDGFB, BUB1, WNT4, A2M, NPHP3, ALDH5A1, AQP1, URB1, ACSBG2, VSTM1, NIPAL1, PLEKHH2, ZNF567, ZNF835, ROBO1, RAD51AP1, CLIC6, RGCC, VWA5A, PLS1, FAM171A1, THNSL1, PMFBP1, KNL1, INPP4B, GPNMB, LRRN3, TMOD1, PATJ, ZC3H12C, DEPDC1, NELL2, WDR76, ZNF528, SLC14A1, ZNF714, ACSL6, NT5E, DLK2, DNASE1L3, ICA1, ITGA6, ITPKA, EVPL, MYB, MMP1, DOCK3, HBG2, ERVH48-1, NAV2, TARP, ZNF229, ADAMTS6, TUSC3, ANKAR, EPHA4, PRSS57, RBM11, ZNF80, ZNF793, UGT2A3, P2RX6, FAM153A, OLR1, ARL10, CDYL2, S100B, DYNLT5, SPMIP6, CABP5, ABCD2

Column: CTM2-12-e990-s010.xlsx-five_down_DEGs_list-Unnamed_2
Caption: oocyte‐DEG list, 47 and revealed a series of overlapping DEGs (Figure 5A, see Table **S9**)  Supporting Information  Click here for additional data file
Genes (1465): ZFHX2, ARHGEF5, RELA, KANSL1, AEBP1, YLPM1, JARID2, TNIP1, ZNF598, CHTF18, DNASE1, TRIM41, KRABD3, SESN2, H6PD, LOXL3, USB1, ACO2, TCHP, BICD2, RALGAPA2, RASGRP4, ANKDD1A, TNFAIP1, SOCS7, SPRN, CUX1, NAV1, C1RL, ZNF687, PGAM2, ZNF486, KMT5A, ATXN7L3, NHERF1, ZNF710, AMBRA1, ACTB, ZNF385A, PPARD, UNK, STK11IP, ZNF768, ALDH3B1, SIPA1L1, FOXJ2, MARK2, CA4, NUAK2, ZC3H7B, LSR, TRIM26, ADGRF3, CYP4F3, TGFB3, AP2A2, USP22, GAB2, MAFG, RABEP2, CXCR5, MYO15B, FANCA, MIER2, PPP6R2, UAP1L1, SLC2A4, HDAC7, MYH9, SMCR8, QRICH2, SEC24C, PYGO2, SEC14L1, MLXIP, CLPTM1, RUBCN, TNFRSF8, STIMATE, PCDH17, NOMO2, KIF1B, SBNO2, ABCC1, MICA, DCTN1, TOP3A, FZD9, CLSPN, RRM2, B4GALNT3, HCN2, LMTK2, GATA3, SLC22A14, ZNF526, EDC4, PDPK1, ABLIM3, GNAI2, VDR, PFKFB3, INPPL1, GOLGA2, DPP3, PGLYRP1, DOCK2, HGSNAT, MARK4, FAM110B, AGO1, LRCH4, ARHGAP17, SLC43A2, INTS1, ANPEP, KMT2E, CENPO, TRABD, FHL3, MAP2K7, AP3D1, ALX3, ATP9A, STAT3, SSH1, ASXL2, EPS15L1, ZC3H18, ARID3B, SLC4A2, GIGYF1, ATP2A3, NFIX, MAST2, MAP3K10, IGF2BP1, TTLL12, C5AR2, FBXO46, CBX7, NXF1, SLC17A9, NFKB2, TMEM63B, SLC9A1, RERE, PPL, ITIH3, STRIP1, TRIM16, SLIT1, SUGP2, CPXM1, NOMO1, CORO2A, EPAS1, NEK6, MICAL3, MED15, POLD1, MXD1, XPO6, CREB3L2, SH2D3C, LPCAT4, SYNE3, USP19, CRACD, SLC35C1, OAS3, CASS4, PHF12, CILP2, DMPK, FN1, MEF2D, ARHGEF40, LRRC45, AHDC1, RPAP1, DHX38, SAP130, NRBP2, EZH1, HYOU1, ITSN2, BCL9L, ADD1, SPOCK2, TMEM175, MED24, YEATS2, BCL6, ALOX15, LAMP3, GPR68, NOCT, ECE1, CSNK1D, CPT2, SLC25A45, LRFN1, VAV1, RCCD1, HDAC5, TOLLIP, GFOD2, SLC16A13, C21orf58, TNS3, CDCA8, MAVS, NUDT19, NPHP4, MAML1, DAPK1, AOC1, RECQL4, BATF2, KLF13, PRRC2A, SACK1G, FCSK, KCNH3, CD93, GRINA, KIAA0513, DENND4B, TRIM58, PAQR6, SF3A1, HNRNPUL1, NBEAL2, RBM33, ITGA7, RBM38, JDP2, PLCB3, PRRC2C, AKNA, MIGA2, SIPA1L3, SEC31B, DNHD1, ZFYVE26, RPTOR, TCF7L2, TUBGCP6, ACVR1B, TRIM66, GARIN1A, CNTROB, LPAR5, CPTP, SLC22A31, CRACDL, DHX34, REEP4, LTB4R2, DENND1C, ACLY, FRS3, SMAD7, XKR5, FHIP1B, ADAR, APOBR, KDM2A, KIF11, PHLPP1, PTPN18, RNF31, C1orf116, NCDN, ZSWIM8, NUMA1, CTDSPL, POLG, IRF2BPL, LAMP1, PLXNA2, MEIS1, ANKRD52, NCKAP5L, ADAM19, ARHGAP33, ANAPC2, SLC6A6, NRROS, SMURF1, REC8, IL2RB, PPP1R9B, ARHGAP26, PDLIM7, NECTIN1, TCF20, FAM78A, CDC42EP2, KCNE1, CIC, DNM2, STAT5B, MINK1, ADISSP, PTK2B, CLDN9, WIPF2, KMT2D, TMEM150B, QSOX2, SPN, SLC45A4, USP42, DLEC1, TCF19, MYO7A, PRKACA, HS1BP3, CTC1, FSTL3, TESMIN, NOC2L, SMAP2, KDM8, KCNAB3, CDC25A, ST3GAL2, IRF5, IMPDH1, BRD3, SHISA7, RHOT2, SNRNP70, CASC3, OSBPL7, CARD9, NOTCH2, U2AF2, BPTF, PLIN4, RANBP10, P2RX1, NCBP3, KIF1C, ZZEF1, ELL, PLOD1, PNPLA1, FURIN, SKI, PGPEP1, RAPGEF1, TRIO, POLR2A, PIK3CD, SGSM2, ATXN2L, SLC8A3, TGFB1, H2BC21, ADAM8, OSCAR, ZNF341, SLC8B1, TBC1D8, ACAP1, BAZ2A, SPI1, MTCL2, H2AC15, DLGAP4, FAM219A, KLF5, CACTIN, SMG5, CTTN, DNAAF9, RILPL1, GABBR1, ATF7, SLC38A7, ZNF784, MAN2C1, ULK1, LMNB2, CCHCR1, LIMK1, AOC2, TMOD4, DCDC2B, JRK, GLT1D1, HK3, ZNF462, ZYX, PRR14, RCC2, TIRAP, MINDY1, MYBBP1A, SIGLEC8, WDR24, TROAP, PRICKLE4, AARS2, ST14, APBB1IP, ZNF513, TIMP3, TRIM28, SETD1A, SLC12A4, CEACAM1, SUPT5H, CNNM1, TRIM39, HS6ST1, PLEKHO2, MEGF8, SLC27A4, MAP4, MMP14, SRCAP, MOB3A, ALAS1, RECQL5, ARHGAP35, SIRPA, DNAJC5, KDM3B, STRN4, CCNK, ABHD2, WASF2, EHMT2, NFAM1, LRRC4, JUP, KCNAB2, LMNA, INKA2, KRI1, SCO2, FBRS, ZSCAN18, ORAI2, TMEM63A, SMARCD1, TMEM201, TUT4, RHBDF2, ADGRE2, IGF1R, PILRB, SAFB2, SMARCA4, EMC1, GADD45G, PPM1F, MSMP, ADGRE5, POFUT2, XAB2, USP20, AP1B1, CHAF1B, SYVN1, STK11, LATS2, SEC61A2, RDH5, ZNF324, PRPF8, SLC35E2B, THRA, H2AX, ZNF276, PRDM2, SUN2, UBXN7, ADCY7, RBM14, EFEMP2, NFE2L1, ZNF446, MST1R, INCENP, RSKR, SRPRA, LRRC8A, HIP1, ANKRD33B, KIFC1, LRWD1, PITPNM2, H1-10, FUS, POC1A, DENND3, ACTN4, GDPD3, GPR162, MAP7D1, IRF2BP1, UNC5CL, TOB2, BAIAP2, PLXNB2, GPC2, SPEN, PLCD3, ESPNL, GTPBP1, ANKLE1, TRANK1, PTPN23, ANK1, MRI1, NDOR1, ALPL, PHF21A, CUL7, NFRKB, NLRP1, TJAP1, SH3BP5L, ZMIZ1, UHRF1, PLEKHG4, SPTBN1, SART1, ATP13A2, HSPA6, FHDC1, DCAF7, TAOK2, GFI1, MROH1, STK35, CAPN12, IL4R, USP35, MLLT6, KCTD13, TBC1D13, TNFRSF1B, UBR4, ZNF574, HIPK2, DIDO1, BAIAP3, SOX12, ATXN7L1, NOP9, EML2, LRRC3, DOK3, MSL1, SRRT, RGL2, MYADM, ALOX5, LONP1, LTBR, SPTBN2, EPHX1, STAT2, DOCK5, NDST2, EML3, CDK11B, MAP1LC3A, FOXP4, EWSR1, ANKFY1, ASB1, PLPPR2, INAVA, BRPF1, ZNF512B, NCF1, LETM1, DDI2, TSPAN18, CAMP, EIF4G1, CITED4, FZD5, FLNB, MUS81, AMDHD2, SPATC1, IGF2R, FMNL1, ZC3H4, CMTR1, CES2, KCNC3, MYH7B, SLX4, ELMO1, RAB43, LRSAM1, CBFA2T2, FLII, KY, SLC7A5, TCOF1, CDH23, P2RY2, B4GALT5, DDR1, PPP1R15A, NELFA, TEPSIN, POLR1A, ARHGAP45, RABL6, UBAP2L, DGKQ, CAD, KIF24, SLIT3, GMEB2, ANXA11, ZER1, MTOR, TAB1, CREBBP, TUBB4A, UNC93B1, MAP2K3, TELO2, ITPR3, WDR62, FAM219B, SBF1, NCS1, ZNF592, WBP2, PLCG2, MICAL1, TTLL3, USP36, ATP7B, CNOT3, NLRP6, AOC3, BACE1, FBXO10, KAZN, DVL3, CDK12, MAN2B1, TRIM11, NOTCH1, PIP4K2C, SAMD1, MTHFR, ADCY9, NLRC5, TLN1, WNT5B, MOSPD3, ABHD16B, SPHK2, ASIC3, LRRC25, SYNPO, PPP1R37, ANO8, SLC22A23, EHD1, GGT5, FKBP9, SHKBP1, GOLGA8A, SH3GL1, SPDYE1, FADS2, PHC2, SRF, NECTIN2, ITGAL, GRN, OTUD3, TRERF1, MOV10, MFN2, GPR132, UPK3BL1, TLE3, AGPAT1, SLC44A2, STOX2, RFLNB, AP1M1, TRAPPC14, SPTAN1, WDR6, MYO19, TMEM79, VEGFA, PRKCSH, COL9A2, VAMP1, PFAS, CARM1, PIGL, MLLT1, GYS1, TAF8, INTS3, EIF2AK2, WDTC1, PRMT2IP, KATNIP, WDR55, RAD54L, CNTNAP3, MEN1, VWCE, PTPN7, LIM2, SLC75A1, NSD1, PHRF1, ZNF516, GON4L, CRAMP1, CARD11, POLE, PLEKHM2, ZC3H12D, CHD7, TRIM56, ZNF865, GATA2, ADAM15, FAAP100, OSGIN1, PAQR4, LARP1, TLDC2, SYNE4, MAU2, ZNF414, ABCA13, ZFP36, TAC4, TAF6, BRD4, AUNIP, IL17RA, CDC42EP4, CLASP1, LIPH, KIF7, TRAPPC9, VSIG10, NUP188, ABTB2, PEAR1, ZNF850, FBXO41, ITGB3, KCNK6, POM121, HGS, MOGS, ANXA9, SF3B4, SYNJ1, RBP5, MED16, PEAK3, NOL6, MON1B, RGS14, ACIN1, GLI1, CTNS, SLC49A3, TRRAP, SLC25A10, ITGA2B, RNF216, RASAL3, RAD54L2, ZNF319, RCOR1, SUPT6H, PRUNE2, PXN, CRACR2B, CCNF, TMC6, MIDEAS, ERN1, SIGLEC6, TMCO4, ZFAT, RARA, CLEC12B, PYGL, ATG16L2, SYNGAP1, EFHD2, ZNF384, DDX17, GMIP, LTBP4, PELP1, MED25, AKAP13, LRP3, ESRRA, CLCF1, MAP1S, FAM43A, GRIN3B, SPATA2, PRKDC, TAF1C, AKAP8L, CHAMP1, DBF4B, MCM5, DGKZ, E2F1, CARNS1, PNPLA2, SLC23A2, SUSD6, CIMAP1B, KL, CDH1, CORO7, EME2, HERC2, MRTFA, EEF2K, CTDP1, C2CD3, POLQ, RHOBTB2, MVB12B, NPIPB5, SZT2, CLASRP, FAM193A, UBTF, ATP6V0A1, CIT, PABPC1L, TONSL, PBX2, SGTA, FGFRL1, DEPDC5, KIFC2, RAPGEFL1, CTXN2, CBX6, CPSF7, HECTD4, CCDC78, PC, LRP10, NPRL3, TLR9, CITED2, LILRB3, GPR84, NSUN5, SMPD4, TJP2, AURKB, FGFR1, PANX2, ACCS, TYMP, SH3BP2, VAC14, EIF4ENIF1, NUP62, CYP2S1, TMPPE, FAM193B, ARHGAP1, ZNF335, CEP131, SEMA6A, ATP2A2, BRD2, SUFU, MICALL1, ZBP1, ZMYND19, KLHL21, GPR55, PML, TPCN1, MACF1, PLCB2, RPRD2, EPN1, AP2A1, MCM3AP, LDLR, RAI1, RFX2, TTC7B, SMARCC2, RIPOR3, HSPA1A, PRR12, LILRA6, RAB3D, ZNF609, ORAI3, SAP25, ADCY4, FZR1, PCNX3, KDM4B, AXIN1, FAM53B, SVIL, HTT, SLC51A, NCLN, ZNF628, INPP5D, PLEC, ITPKB, SCARF1, POU2AF1, PRKCD, TRAIP, FES, CBL, PLAGL1, DYNC1H1, WIZ, NCOA6, KREMEN1, GTPBP3, AP5Z1, SRGAP2, CLSTN1, CCDC88B, GRK2, PKN1, AP5B1, NOS3, SHROOM1, TTYH3, PPFIA4, LARP4B, IL11RA, RNF24, NUCB1, MNT, SPINT1, RNF213, ACHE, SCARB1, TAPBP, RBM19, ZBTB47, FBXL19, KLF7, HDAC10, STAT6, UBE2C, ZNF142, ADAMTSL4, LIG1, ZNF777, APOL2, TP53I11, ACAD10, LASP1, CABLES2, MIDN, LARGE2, GORASP1, VPS9D1, GTF3C1, ZNF621, GGA3, PLPP3, PVR, SLC2A5, TICRR, NME8, ZSWIM9, SCAF1, DAXX, SIPA1, ADGRL1, H3C13, PTPN1, MYO7B, PEX14, CRISPLD2, PDXK, RNF19B, MTF1, HIC2, DPF2, FYCO1, OPA3, IFFO2, C1orf226, HOOK2, KMT2B, CLCN6, DNMBP, TECPR2, CBFA2T3, LRRN2, NFATC2IP, F12, VAV2, PTGES, DZIP1L, GP6, CEMP1, DHDDS, TBC1D2B, C11orf42, CRTC1, MIB2, SETD1B, CLUH, NPLOC4, EEPD1, QSOX1, COASY, DOHH, CMIP, RHOB, MED22, SF1, CCAR2, SLC12A9, GRAMD4, IQSEC1, ENGASE, XYLT2, TMEM214, ERFE, ZNF629, IGSF9B, FGD3, AMIGO3, DNAH1, HIRA, PEAK1, PHF2, VPS37C, ILF3, OPLAH, ZMIZ2, SLC27A3, NLRP12, ITIH4, ATG2A, PKN3, AGAP2, IER2, PLIN5, SETD5, IRF1, FOLR3, HDAC4, ADGRD1, MYO18A, MATCAP1, CENPT, PPM1H, XYLT1, GRAMD1B, PPP6R1, BCR, SERINC2, GPR107, MSRB3, RPRD1B, CLIP2, POM121C, ITGA5, TKFC, TEKTIP1, SFI1, PDPR, CARD14, MAST3, ATF6B, IQCE, SSBP3, ZCCHC3, ARHGEF17, SACK1H, ATG9A, MBD6, CEBPA, CLDN15, LZTR1, UBE2O, FOSL2, SLC68A1, SP2, ZNF746, TMEM131, SYTL1, TBKBP1, OXER1, ARID1A, HIP1R, MAP3K3, GATAD2A, KCNK5, SPTB, SLFN13, MEFV, SKIC2, ARID3A, CEP164, MGAT4B, LENG8, MGLL, TICAM1, CDK11A, RRBP1, HLX, CROCC, VPS18, KHSRP, SNAPC4, FLYWCH1, TMEM184B, ACTMAP, STK40, DOT1L, UBE4B, MKNK2, TIMP2, PHETA1, COL6A2, PROX2, ZNF316, DNAH17, ABCC6, CXXC1, DTX2, PIP5K1C, NCF4, FMNL3, CRAT, ZNFX1, SNED1, ZDHHC8, SH2B2, GCN1, MYO1F, ALS2CL, MTA1, CPSF1, GRB10, PAK4, MBD1, ZNF395, SORBS1, NBPF1, ZC3H3, ABL1, CDT1, ZFAND3, ATF5, RAD23A, CSF1, GTPBP2, ATP11A, FBXL18, ABCC10, ARHGDIA, NF2, PPP1R12C, C19orf84, UPF1, PPRC1, STAB1, NDST1, C2CD2L, FXR2, FBRSL1, ACAP3, PEX6, KLHL35, BAHCC1, SRRM1, IP6K1, TEP1, PADI2, CAMTA2, KMT2C, RAVER1, GPATCH8, NLRX1, NATD1, TNF, PLAGL2, WSB1, DGKD, HOMEZ, SNTB2, UVSSA, RTL10, MAPK7, PLA2G4C, DHX37, ATP13A1, CUBN, PIEZO1, MVP, CARMIL2, CEACAM3, KDM6B, RAB11FIP4, PLXND1, SLC35F6, MYBL2, GAS7, VPS53, RTN4RL1, PMS2, LRP1, CCDC97, RNPEPL1, GFOD1, KIF3C, VGLL4, NYNRIN, RCN3, TLN2, TSHZ3, TRAPPC12, ATG4D, PRR14L, GRAMD1A, ABCG1, ARAP1, ZNF282, PLBD2, MMP24, UBN1, FRMD8, CASZ1, PACS2, NID1, OTOF, ADCY3, BHLHE40, BICRA, ACACA, CCDC9, TBCD, ZNF362, ARHGEF11, PPP1R10, CAMK1D, VAMP2, CHAF1A, SLC66A1, FAM168A, CEACAM4, RUSC2, PIAS4, CNNM4, PLEKHM3, TP53INP2, VAT1, PSTPIP2, HAUS5, TRIM62, PPIL2, MMP25, CTSD, TMEM259, GK5, NR1D1, SLC5A2, PLEKHG2, OGDH, DGKG, RFX1, SPRYD3, MGRN1, AIFM3, NADK, ING5, MAML3, EXTL3, APC2, PKD1, CRISP2, SMTNL1, LRFN4, SYCE2, DYRK1B, LY6G5B, PI4KA, HROB, GPI, CNNM3, ALOX12, MAFK, DEPP1, PTPRJ, LINGO3, DOP1B, ATXN1L, SLC26A6, NIBAN2, ATP8B2, GSN, CIZ1, SLC26A11, WDR5, PKP4, CCDC125, LGALS12, SH2B1, PTBP1, ZBTB40, BAG6, MAMDC4, TNFRSF13C, CISH, SELENON, BSG, SH3BP1, FKRP, SLC19A1, DPP9, TOM1L2, SF3A2, TSC1, ARHGEF18, ATP2A1, DGCR2, NSD2, CRYBG2, CDC6, NDE1, DYSF, ZNF696, SREBF2, GNB3, YWHAH, CHD8, CHD3, FHOD1, MYO9B, NCAPD2, NICN1, CEP104, CPNE2, NACC2, SAMD4B, MTSS2, CUEDC1, MADD, SLC25A42, PI4KB, GAPVD1, LSM14B, NHERF4, BAP1, CDHR2, HSPA1B, LTC4S, IFFO1, PTPRS, PISD, STXBP2, DMTN, MAN2A2, IPO4, BRF1, MICAL2, RXRA, DIAPH1, PNKD, SOCS1, ARMC7, NPIPB3, WDR81, ASF1B, SNX27, FERMT3, DNMT1, ZNF692, ITPRIP, NBPF10, NOS1AP, ARHGEF2, TNFRSF9, GP1BA, RGP1, MAN2B2, MAP3K14, UBXN11, TNRC18, UBALD1, FOXK1, PNPLA6, RAB19, CDC42BPB, HECTD3, SIGLEC9, PIK3R6, TTLL7, ANKS1A, SRRM2, TBC1D2, CABIN1, ACTN1, PLEKHG3, CSAD, FRMD4A, ZNF407, CC2D1A, PABPN1, ATN1, ARNT2, PPP1R12B, MNMIP1, ARAP3, FASN, CD82, PXDC1, SEMA4D, CPT1B, LPAR2, STEAP3, CC2D1B, SNAI3, PLCD1, CLTCL1, SIN3B, HSF1, TBC1D10B, ANKRD13B, PLEKHM1, SSH3, C10orf105, PHLDB1, C11orf21, TTC7A

Column: CTM2-12-e990-s010.xlsx-five_down_DEGs_list-Unnamed_3
Caption: oocyte‐DEG list, 47 and revealed a series of overlapping DEGs (Figure 5A, see Table **S9**)  Supporting Information  Click here for additional data file
Genes (666): SHROOM3, ATL2, HPGD, VPS13A, KIF4B, AMN1, MTTP, MFAP3, MPHOSPH10, TPP2, NCF2, DAW1, ZNF727, ZIC2, TULP3, BHLHE22, MTMR11, MASTL, ZNF664, SHISA9, PTPRG, TGS1, HSPA4, TMEM131L, LRRCC1, NDST3, SYDE1, SH2D1A, PNPLA7, ZNF214, OR6A2, RNF111, ZNF544, KIF18A, NOL10, SLC39A10, SPRR2F, MAP2K6, CHADL, CCN5, HOMER2, ZNF222, DDX3X, YES1, FAM221B, KIF20B, ZNF43, CDC50B, DUT, PHTF1, ZNF648, ZNF33A, ITGA11, LEPROTL1, ORC4, SUSD3, SNX16, ZBTB33, GLMN, USP9X, NOL4, CCSER2, PHKB, SFT2D1, MSL2, DCC, EEIG2, SSB, KIAA0586, DOCK9, RFFL, FANCM, TNFAIP8, SLC41A2, ZNF85, RFTN1, TMEM64, CASP6, NCMAP, ATAD1, ACTR6, PNISR, GABRB3, EPRS1, LYPD6, ZC3H14, ACER3, RBBP5, RPL21, ANKRD40CL, ZNF441, POLK, XPC, VWA3A, ZKSCAN4, OR2T11, PRIM1, NARS2, PLXDC1, PTGR2, GNAI1, ADD3, ADM2, INTS7, PLSCR2, VCPIP1, ANKRD6, CBR4, KIF23, WASHC4, NBPF15, TNIK, MTUS1, TOX, EML6, CSDE1, CNTN6, TMEM154, NEDD1, KIT, ATG4C, ZC3H7A, SPICE1, M6PR, CPD, NME7, CCDC60, POLR2C, COLQ, GNL2, PNPT1, CFAP418, BCCIP, CWF19L2, IMPG1, KLHL8, HECTD2, AP3B1, RPGRIP1L, ZNF138, TSTD2, SERINC5, OR8G1, SFXN1, ARL14EP, TLR5, ABHD3, EIF5, TM2D1, LRIG1, AKAP6, GLRA2, TFG, GALNT13, FSIP2, LRCH1, ORMDL2, COA7, ZNF738, DAPP1, ZNF829, TMEM69, GABRG3, CCDC43, H2AC1, CSTF1, TAFA2, TENM1, PCDHGA12, SLC71A1, PDK4, CAT, ASPH, BCL10, HACD1, RABIF, PARD6B, DOCK8, FFAR4, VTA1, BRAP, ETAA1, TRMT1L, GATD1, CAB39L, ZMYND8, IL12B, WDCP, ERCC6L, PTBP2, ZNF737, FMNL2, ZNF510, LIG4, ZBTB2, PAIP2B, RAB33B, CADPS, SHOC1, PPP1CB, E2F2, ZNF782, ATRN, ZNF518A, CIP2A, PIK3C3, AASS, ARL6IP6, DIRAS2, ZNF587B, CEP162, WDR33, RPS11, TLR2, ZW10, C3orf49, IGF2BP3, EIF5A2, HIVEP1, SLC27A2, CCDC66, GPBP1, REDIC1, SLC1A1, LNX1, ZNF638, ZNF570, GTF2H1, POSTN, CCDC178, GLCE, DRG2, GRHL2, ECI2, ZNF443, PTEN, UBA6, CREB5, XK, ZNF595, ZNF680, PAK3, RAD50, TMPRSS9, THUMPD3, ESF1, ZNF285, CFAP52, STRADB, FRMD4B, ATOSA, NKAIN2, NCEH1, ERLEC1, DIAPH2, RBL1, RHBDL2, PIGC, SLC22A10, PDSS2, MORC3, ZFAND5, CCDC146, GLS2, TSPAN17, PKP2, PCMTD1, KLHL29, WFDC10A, CCDC18, LINS1, JRKL, WDR7, POLR1D, UBL5, TP53BP1, POLA1, TOPORS, ZNF765, GOLPH3L, MIMS1, DISP1, PCNA, SLC39A6, MTR, MID1, NKTR, PNMA8B, CTNNA2, GCNT3, PUM3, PSMC1, MAGEA8, KIAA1143, AGPS, CEP152, B3GNT2, GNPAT, SPPL2A, SLC2A3, EDN1, APC, CSGALNACT2, NDC80, VILL, PCTP, SPRTN, BRIX1, BAG5, TFAP2D, ELK3, RAD17, ZNF732, RAB3GAP1, MKRN2, GPATCH1, RAD18, DNAJC18, CYP2C18, UNC119B, MIS18BP1, ARAP2, TM9SF2, EMILIN2, IDH1, PRSS58, ZNF267, TRIP11, PPIL4, EFHC2, BLTP1, CFAP299, ARHGEF28, ATAD2, SKIC3, TFDP1, SLC27A6, EIF2B1, MYNN, CENPC, JADE3, RASEF, DNAAF8, COL16A1, IER3IP1, MLLT11, SPDL1, GRAMD1C, AKAP3, POTEG, ZNF610, FAM111B, ATP6AP2, PALB2, ATF7IP2, DCLRE1A, NCOA2, MADCAM1, ABI3BP, RPAP3, MED31, ADGRG7, CDYL, ANO4, CADM2, MOCS1, CDCA7, GOLGA5, RHOT1, CYTIP, SLC25A52, CARMIL1, DTWD2, UBE2W, GYG2, AKAP11, PHYHIPL, AADAT, ZNF791, C14orf132, RPRD1A, TPD52, CCDC39, HDLBP, PPM1A, TPK1, PPP1R12A, ZNF396, BRWD1, PPWD1, STAU2, AZIN1, LRRC3B, RMP64, ARHGEF3, CEP20, ZNF14, WRN, CFAP77, PIP5K1B, COPS2, EPX, ZNF519, MXD3, MSI2, NREP, RBBP8, NCOR1, PCBP1, ADAM10, TRNT1, GFAP, ATR, EXOC1, ADK, USP45, TNFRSF25, PTPN13, COMMD8, PNRC2, CCP110, NUBPL, PER2, SMG1, RFC1, ROS1, KAT7, ZNF141, NUP43, EFCAB10, UACA, LRIG3, SLC19A2, UPK2, PPP4R4, VPS13B, DCK, ZNF845, CPAP, OTOGL, RPS13, FAM13C, MTIF2, CENPE, MARS2, PON2, RALGPS2, CFAP210, PSMD5, SRGAP1, MFN1, GPM6B, ATRNL1, SEL1L, TMCC1, BRDT, HAS2, EXOSC10, IQCH, SMARCA5, LIN28A, RPLP2, MYH14, ELAVL2, GALNT7, NUP133, TIMM10, DPPA3, SAXO6, USP13, EFNA5, PRKD1, RAB39B, DUSP18, ZNF799, NIPSNAP3A, CEBPZ, SLF2, KRIT1, RIMS3, CUL5, EXO1, RABGAP1, NEK4, NPAT, RIMS1, CLDN12, JAK2, TRIM77, POLR2J, TBC1D31, CGNL1, SYT11, PYROXD1, AKAP12, CNOT2, ZNF654, ZNF75D, EIF4G2, ARHGAP18, TMEM232, RPS23, TOP2B, BMS1, STK26, TRIM59, DDX1, AKAP5, TEX9, IL6R, MAK, MTRF1, ODF2L, EEF1A2, ORC3, FOXP2, CEP295, ATF7IP, EBF1, MARCHF8, OTX2, CYB5R1, SCAPER, ZNF184, DNTTIP2, ZNF569, RLF, NET1, MEIOC, SCARA5, RHBDD1, LRP1B, STARD3NL, CCDC7, CEP290, ZNF662, DOK6, B4GALT6, CDH6, DLGAP5, SPATA2L, PRR16, TARS1, PDPK1, STARD9, STXBP3, ZCCHC24, SMC3, DSCAML1, TACR3, PIBF1, ZFYVE9, C1orf198, TERF1, SWT1, KCNQ3, XRN1, KNL1, ZNF91, PAPOLG, OR3A1, ZNF280B, SGO2, ATIC, CETN3, PRDM15, FGF14, CCNG1, NUP37, SNX2, NBN, EYA1, DLST, SETX, APBB1, LCORL, KIAA0825, SLC52A1, ATF2, RABGAP1L, ANGPTL5, COX5A, DLAT, NVL, OR10A2, SKP2, RNF17, DZIP1, ZNF626, GATB, PAN3, ZNF277, RDH10, CDH8, GPAT2, AGFG1, COL9A1, SEC31A, RPS6KA5, TMX3, RTKN, TDRD15, MYO5A, TMEM182, SHTN1, DNAJC9, AFF1, OR8D4, MIA3, AP3S1, CWC22, TBC1D19, HEY1, C8orf48, GUF1, MBTPS1, NHSL1, SLC39A12, ZNF525, RNF180, SGMS2, MTO1, COG8, MOB1A, GPR156, CARNMT1, PIWIL3, ZNF675, PPP4R1, CPS1, RND3, PSMB4, ODF2, ITGBL1, IL1RAP, PIK3R1, MEOX2, ABCC9, SERPINB9, MYH8, ZFYVE16, RAB8B, AGA, TRMT5, ALG11, ACADSB, NCKAP1, LTN1, ANO1, PCDHB1, DNAJC7, DCAF17, WDR48, ZNF730, AKAP9, CDH18, HIF1A, TDRD5, WDFY1, ZNF419, ZNF185, SECISBP2L, LRP2, PSMD7, FAM135A, TRPC4
